Paper: PMC8520209 (part 2 of 3)
Source: Rummagene, which extracts columns of genes from supplementary tables. Genes are given as human symbols even where the study used another organism, and not in the table's order.

Column: 12864_2021_8013_MOESM4_ESM.xlsx-Sheet1-Gene
Caption: Additional file 4: Table S4. IEI Candidate Genes with Average in B Cells > 1 TPM Filter
Genes (1302): ABCB1, ABCB9, ABI1, ABLIM1, ACP1, ACSL5, ACTA1, ACTA2, ACTR2, ADAM15, ADAM19, ADAR, ADCY7, ADD2, ADD3, ADRB2, AEBP2, AEN, AFF1, AFF3, AHI1, AHNAK, AHSA1, AIFM1, AIFM2, AIM2, AKAP13, AKAP6, AKAP8, AKT1, AKT2, ALCAM, ALOX5, ALOX5AP, ALPL, AMBRA1, AMPD3, ANK3, ANKRD11, ANKRD44, ANP32A, ANXA1, ANXA2, ANXA4, AP3S2, APAF1, APBB1, APC, APEX1, APH1A, APOBEC3D, APOBEC3F, APP, ARAF, ARB2A, ARFGAP1, ARHGAP1, ARHGAP12, ARHGAP15, ARHGAP24, ARHGAP25, ARHGAP5, ARHGDIB, ARHGEF2, ARHGEF3, ARHGEF6, ARHGEF7, ARID1A, ARID1B, ARID5B, ARIH2, ARRB2, ARSG, ASCC3, ASH2L, ATF1, ATF2, ATF4, ATG4C, ATG7, ATL1, ATP13A1, ATP6V0A1, ATR, AURKA, AURKB, AUTS2, B3GAT3, BACE1, BACH1, BAD, BAG1, BAK1, BANP, BARD1, BAX, BCAP31, BCAR3, BCAS3, BCL11A, BCL2, BCL2A1, BCL2L1, BCL2L11, BCL6, BCOR, BECN1, BHLHE40, BID, BIK, BIN1, BIRC2, BIRC3, BLK, BLVRA, BMAL1, BMI1, BNIP3, BNIP3L, BORA, BRD8, BST1, BST2, BTBD1, BTG1, BTG2, BTG3, BTN2A1, BTN2A2, BTN3A1, BTN3A2, BTRC, CAB39, CALM1, CALM2, CALR, CAMK2D, CAMK2G, CANX, CAPN1, CAPN2, CASP1, CASP2, CASP3, CASP4, CASP6, CASP7, CASP8AP2, CASP9, CAST, CAT, CAV1, CBLB, CCAR2, CCDC12, CCDC6, CCDC88C, CCDC91, CCL3, CCL4, CCL5, CCM2, CCN2, CCNB1, CCND2, CCND3, CCNG1, CCNG2, CCNH, CCNK, CCNY, CCR1, CCR2, CCR7, CCRL2, CD14, CD180, CD2, CD22, CD247, CD36, CD44, CD47, CD48, CD5, CD58, CD68, CD69, CD74, CD82, CD83, CD86, CDC14A, CDC20, CDC25B, CDC34, CDC37, CDC42, CDC42EP3, CDC42SE2, CDC50A, CDK11B, CDK12, CDK14, CDK16, CDK2, CDK4, CDK5, CDK5RAP2, CDK7, CDK9, CDKAL1, CDKN1A, CDKN1B, CDKN2A, CDKN2C, CDKN3, CELF1, CEMIP2, CEP85L, CFL1, CFLAR, CHD2, CHD9, CHEK2, CHST15, CKS1B, CLC, CLEC16A, CMTM7, CMTR1, COPS5, COPS6, CPQ, CR2, CRADD, CREB1, CREBBP, CREM, CRK, CRKL, CSGALNACT1, CSK, CSNK1A1, CSNK1D, CSNK1E, CSNK2A1, CSNK2A2, CSNK2B, CSRP1, CTBP1, CTCF, CTNNA1, CTNNB1, CTNND1, CTSB, CTSD, CTSH, CUL1, CUX1, CXCR5, CYLD, CYRIB, CYTH1, CYTH4, DAAM1, DAP3, DAPK3, DAPP1, DAXX, DBI, DBNL, DCP1B, DDB1, DDB2, DDIT4, DDX50, DDX60L, DENND1A, DENND3, DERA, DHX58, DIABLO, DIAPH1, DIPK2B, DIS3L2, DMAP1, DNAJA3, DNAJB12, DNAJC5, DNM1L, DNM2, DNMT1, DOCK10, DOK1, DPM1, DPYD, DPYSL2, DRC8, DSE, DTNB, DTNBP1, DTWD1, DTX3L, DUSP1, DUSP11, DUSP22, DUSP3, DUSP6, DVL2, DYM, DYRK2, E2F4, EARS2, EBI3, ECE1, ECSIT, EDEM2, EEF1A1, EFHC1, EHD1, EI24, EIF2A, EIF2AK1, EIF2AK2, EIF2AK3, EIF2AK4, EIF2S1, EIF3H, EIF4B, EIF4E, EIF4EBP1, EIF4G2, ELAVL1, ELF1, ELF4, ELK1, ELL, ELMO1, ELP1, ELP3, EMC2, EML2, ENOX2, ENTPD1, EP300, EP400, EPB41L2, EPOR, EPS15, EPSTI1, ERAP1, ERBIN, ERC1, ERCC1, ERCC5, ERCC6, ERGIC1, ETS1, ETV3, ETV6, ETV7, EVL, EXOC4, EXOC6, EZR, F8, FAF1, FAM111A, FAM78A, FANCG, FAS, FBP1, FBXO11, FBXO5, FBXW11, FBXW7, FCER1A, FCER1G, FCER2, FCGR2A, FCGRT, FCHSD2, FCRL5, FDPS, FDXR, FEN1, FER, FES, FGGY, FGR, FHIT, FKBP1A, FKBP5, FKBP8, FLI1, FLNA, FLNB, FMR1, FNBP1, FNTA, FOCAD, FOXJ3, FOXN3, FOXO1, FOXP1, FRMD4B, FRS2, FRYL, FTO, FUS, FYN, G3BP1, GAB1, GABPA, GADD45A, GADD45B, GALNT10, GALNT2, GAPDH, GATAD2A, GBP1, GLIPR2, GLRX, GLS, GM2A, GMDS, GNA12, GNA13, GNAI2, GNAI3, GNAS, GNB2, GNB5, GNG2, GOLPH3, GORASP1, GPATCH2, GPCPD1, GPR132, GPX1, GRAP2, GRB2, GRK2, GRK5, GRK6, GRN, GSAP, GSE1, GSN, GSTK1, GSTP1, GTF2H1, GTF2I, GZMB, H2AC17, H2AC20, HBP1, HCFC1, HCK, HDAC1, HDAC2, HDAC3, HDAC6, HDAC9, HERC1, HIF1A, HIPK3, HIVEP1, HK1, HLA-A, HLA-B, HLA-DMA, HLA-DMB, HLA-DOA, HLA-DOB, HLA-DPA1, HLA-DPB1, HLA-DQA1, HLA-DQB1, HLA-DRA, HLA-DRB1, HLA-DRB4, HLA-DRB5, HLA-E, HLA-F, HLX, HM13, HMGA1, HMGB1, HMGB2, HMGN1, HMOX1, HNRNPK, HNRNPM, HNRNPR, HNRNPU, HNRNPUL1, HOOK2, HPCAL1, HS1BP3, HSF1, HSP90AA1, HSP90AB1, HSP90B1, HSPB1, HSPD1, HTRA2, ICAM1, ICAM4, ID2, ID3, IER5, IFI16, IFI35, IFI6, IFIT1, IFIT3, IFITM1, IFITM3, IFNLR1, IKBKE, IL13RA1, IL15, IL15RA, IL16, IL1RAP, IL23A, IL3RA, IL4R, IL6, ILK, IMMP2L, ING1, INPP5D, INTS7, IQGAP1, IQSEC1, IRAK2, IRF1, IRF2, IRF5, ISG20, ITGA4, ITGAL, ITGAM, ITGAX, ITGB1, ITGB7, ITPR1, ITPR2, JADE2, JAK2, JAM3, JMJD1C, JUN, JUNB, JUND, KAT5, KAT6A, KAT8, KCNN3, KDM1A, KDM2A, KDM2B, KDM4C, KDM5A, KEAP1, KHDRBS1, KHDRBS2, KHSRP, KIF2A, KLF11, KLF2, KLF6, KLF7, KLHL6, KLRK1, KPNA2, KPNB1, KRAS, KTN1, KYNU, LAP3, LAPTM5, LASP1, LATS1, LCP2, LGALS3, LIMD1, LIMK1, LIMK2, LIMS1, LIPA, LITAF, LMNA, LPP, LRCH1, LRRFIP1, LRRK2, LTB, LY96, LYL1, LYN, MACF1, MACROD2, MAD1L1, MAF1, MAP1LC3A, MAP2K1, MAP2K2, MAP2K3, MAP2K4, MAP2K5, MAP2K6, MAP3K1, MAP3K11, MAP3K2, MAP3K20, MAP3K3, MAP3K4, MAP3K7, MAP3K8, MAP4, MAP4K1, MAP4K2, MAP4K4, MAP4K5, MAPK1, MAPK13, MAPK14, MAPK3, MAPKAP1, MAPKAPK3, MAPKAPK5, MARCHF1, MARCHF3, MARCKS, MARK2, MARK3, MAST4, MAT2A, MAX, MBNL1, MBP, MCL1, MCM3, MCM7, MCPH1, MDM2, MDM4, MED14, MED15, MED16, MED28, MED4, MEF2C, MEN1, METTL8, METTL9, MGAT1, MGLL, MGMT, MGRN1, MKNK1, MKNK2, MKRN1, MLH1, MOB1A, MOV10, MPG, MPRIP, MPZL1, MR1, MRE11, MRPL27, MRPS27, MRTFA, MS4A1, MSC, MSH2, MTHFR, MTSS1, MVP, MX1, MYBL2, MYC, MYCBP2, MYH9, MYO9B, MZF1, NAA35, NABP1, NBN, NCBP1, NCK1, NCK2, NCOA1, NCOA2, NCOA3, NCOA7, NDRG1, NDRG2, NEDD9, NEK6, NEK9, NF2, NFATC1, NFATC3, NFIC, NFKBIZ, NFYA, NFYB, NFYC, NHERF1, NIN, NINJ1, NKIRAS1, NKX3-1, NLRC5, NME1, NME7, NMI, NOD1, NOLC1, NOTCH2, NPM1, NQO1, NQO2, NR1D1, NR1H2, NR3C1, NRAS, NSD1, NSMAF, NUAK2, NUCLEOLIN, NUMB, NUP153, NUP210, OAS2, OAS3, OASL, OGG1, OGT, OPTN, OSBPL10, OSBPL3, OSBPL8, OSBPL9, OTUB1, PA2G4, PACSIN2, PAG1, PAK1, PAK2, PANK2, PARD6A, PARK7, PARP1, PARP10, PARP14, PARP9, PAX5, PCBP2, PCBP4, PCK2, PCNA, PDE4B, PDE4D, PDE7A, PDGFA, PDIA3, PDK1, PDK2, PDLIM5, PDPK1, PEA15, PEBP1, PECAM1, PELI1, PER2, PFKFB3, PFN1, PGK1, PGPEP1, PGS1, PHACTR1, PHACTR4, PHB1, PIAS1, PIAS3, PIAS4, PIEZO1, PIK3AP1, PIK3C2B, PIK3C3, PIK3CA, PIK3CB, PIK3CG, PIK3R4, PIK3R5, PIM1, PIM2, PIM3, PIN1, PIP4K2A, PKIA, PKIG, PKM, PKN1, PKN2, PLAC8, PLAGL1, PLAUR, PLEKHA2, PLEKHO1, PLSCR1, PLSCR3, PLXNC1, PMAIP1, PML, PNKP, PNPLA8, POLA2, POLD4, POU2F1, POU2F2, PPFIBP2, PPIA, PPM1A, PPM1B, PPM1D, PPM1G, PPM1M, PPP1CA, PPP1CB, PPP1CC, PPP1R12A, PPP1R14A, PPP1R15A, PPP1R2, PPP1R9B, PPP2CA, PPP2CB, PPP2R1A, PPP2R2A, PPP2R5A, PPP2R5C, PPP2R5D, PPP3CA, PPP3CC, PPP4C, PPP5C, PPP6C, PRDM1, PRDX1, PREX1, PRKAA1, PRKAB1, PRKAG2, PRKAR1A, PRKAR1B, PRKAR2A, PRKCB, PRKCE, PRKCH, PRKD2, PRKRA, PRMT5, PRP4K, PRPF40A, PSD4, PSEN1, PSEN2, PSMB9, PSMD1, PTAFR, PTK2, PTK2B, PTMA, PTP4A1, PTP4A2, PTPA, PTPN1, PTPN11, PTPN12, PTPN18, PTPN2, PTPN22, PTPN6, PTPN7, PTPRA, PTPRE, PTTG1, PTTG1IP, PWP2, PXN, PYCARD, QTMAN, RAB31, RAB3GAP2, RABGGTA, RAC1, RACGAP1, RACK1, RAD1, RAD17, RAD18, RAD50, RAD51B, RAD9A, RAF1, RALBP1, RAN, RANGAP1, RAP1A, RAP1B, RAPGEF1, RARA, RASA3, RASGEF1B, RASGRP3, RASSF1, RASSF2, RASSF5, RB1, RB1CC1, RBBP8, RBL1, RBM19, RBM47, RBMS1, RBPJ, RBX1, RCC2, RCHY1, RCN1, RDX, RECQL5, RERE, REV3L, RFTN1, RFX3, RGCC, RGS16, RGS19, RHBDD2, RHBDF2, RHEB, RHEBL1, RHOA, RHOF, RHOG, RICTOR, RIGI, RIN3, RIPK2, RIPK3, RIPOR2, RNF144B, RNF213, RNF216, RNF8, RNLS, ROCK1, RPA1, RPA2, RPGRIP1L, RPL10, RPL13, RPL39L, RPS19, RPS24, RPS27A, RPS27L, RPS3, RPS6, RPS6KA1, RPS6KA3, RPS6KA5, RPS6KB1, RPS6KB2, RRAS2, RREB1, RRM1, RRM2B, RSF1, RTN4, RUNX1, RUNX3, RUVBL1, RXYLT1, S100A10, S100A11, S100A4, S100A6, S100A9, SAMSN1, SCAF11, SCAPER, SCARB1, SCMH1, SEC14L1, SELPLG, SEMA4B, SEMA4D, SEPTIN9, SERPINB1, SERTAD1, SERTAD2, SESN1, SFSWAP, SGK1, SGK3, SGMS1, SH2B1, SH2B2, SH3BP5, SH3TC1, SHC1, SIAH1, SIGLEC10, SIL1, SIPA1L1, SIRT2, SIRT6, SIVA1, SKAP1, SKP2, SLA, SLC25A37, SLC2A1, SLC37A1, SLC6A6, SMAD2, SMAD3, SMARCA4, SMC1A, SMC3, SMCO4, SMG1, SMYD3, SNAP47, SNCA, SND1, SNRK, SNRNP27, SNTA1, SNX8, SOCS1, SOCS2, SOCS5, SOD2, SP1, SP140L, SP2, SP3, SPATS2L, SPECC1L, SPI1, SPIB, SPIDR, SPRY1, SPTBN1, SQOR, SQSTM1, SRGN, SRPK1, SSBP2, ST3GAL1, ST3GAL2, ST6GAL1, ST7, STAG1, STAM, STAM2, STAT5A, STAT6, STK10, STK11, STK17A, STK24, STK38, STK40, STOML2, STRADB, SUB1, SUGT1, SUMO1, SYK, SYNE1, SYNE2, TAB1, TACC1, TAF1B, TAGLN, TAOK3, TAX1BP1, TBC1D1, TBC1D14, TBC1D31, TBC1D5, TBCA, TBL1XR1, TBP, TBXAS1, TCEAL1, TCF12, TCF4, TCF7, TDP1, TEAD2, TENT4A, TERF1, TERF2, TFDP1, TFEB, TGIF1, THADA, THAP12, TIAM2, TICAM2, TIMP1, TIPE1, TKT, TLE1, TLE4, TLK1, TLN1, TLR1, TLR10, TLR7, TLR9, TMX3, TNFAIP8, TNFRSF10A, TNFRSF10B, TNFRSF1B, TNFSF10, TNFSF13B, TNFSF8, TNIP1, TNIP2, TNK2, TNRC6B, TNS3, TOLLIP, TOP1, TP53BP1, TP53I3, TP53INP1, TP53RK, TPCN1, TPD52, TRADD, TRAF2, TRAF4, TRAF5, TRAF6, TRAPPC9, TRIAP1, TRIB3, TRIM21, TRIM25, TRIM28, TRIP6, TSC2, TSC22D3, TSPAN14, TSPAN3, TTC1, TUBA1C, TUBB, TUBGCP5, TXN, TXNIP, TXNRD1, TYROBP, UBA52, UBB, UBC, UBE2F, UBE2H, UBE2I, UBE2L3, UBE2N, UBR1, UIMC1, UQCC1, USF1, USF2, USP1, USP10, USP34, USP4, USP7, USP9X, UTP14A, UTRN, UVRAG, VAC14, VASP, VAV1, VAV2, VAV3, VCL, VCP, VEGFB, VGLL4, VHL, VIM, VMP1, VOPP1, VPS33B, VPS53, VPS8, VRK1, VRK2, VWA5A, WARS1, WASF1, WASF2, WASL, WEE1, WNK1, XAF1, XPA, XPC, XPO1, XRCC5, XRCC6, XXYLT1, YBX3, YWHAB, YWHAE, YWHAH, YWHAQ, YWHAZ, YY1, ZBTB16, ZBTB20, ZC3HAV1, ZEB2, ZFP1, ZFP36, ZFP36L1, ZMYND8, ZNF107, ZNF124, ZNF140, ZNF148, ZNF155, ZNF169, ZNF181, ZNF184, ZNF19, ZNF200, ZNF222, ZNF226, ZNF227, ZNF23, ZNF230, ZNF235, ZNF254, ZNF263, ZNF267, ZNF268, ZNF302, ZNF331, ZNF333, ZNF337, ZNF33B, ZNF343, ZNF354A, ZNF41, ZNF417, ZNF418, ZNF419, ZNF425, ZNF460, ZNF510, ZNF529, ZNF550, ZNF567, ZNF585A, ZNF589, ZNF596, ZNF599, ZNF613, ZNF655, ZNF669, ZNF670, ZNF680, ZNF689, ZNF721, ZNF764, ZNF786, ZNF79, ZNF84, ZNF860, ZNF879

Column: 12864_2021_8013_MOESM3_ESM.xlsx-Sheet1-Gene
Caption: Additional file 3: Table S3. IEI Candidate Genes with Average in all Immune Cells > 0 TPM Filter
Genes (2292): A2M, AAK1, ABCA7, ABCB1, ABCB9, ABCC1, ABCC4, ABI1, ABL1, ABL2, ABLIM1, ACER3, ACP1, ACP3, ACSL5, ACTA1, ACTA2, ACTN1, ACTR2, ACVR1, ACVR1B, ACVRL1, ADAM15, ADAM19, ADAR, ADCY7, ADD2, ADD3, ADORA2B, ADRB2, AEBP2, AEN, AFDN, AFF1, AFF3, AGAP1, AGFG2, AHI1, AHNAK, AHSA1, AIFM1, AIFM2, AIM2, AKAP12, AKAP13, AKAP6, AKAP8, AKT1, AKT1S1, AKT2, AKT3, ALCAM, ALDH1A2, ALDH1A3, ALOX5, ALOX5AP, ALPL, AMBRA1, AMOT, AMOTL1, AMPD3, ANGPT1, ANGPT2, ANK3, ANKRD11, ANKRD28, ANKRD44, ANKS1B, ANO6, ANP32A, ANXA1, ANXA2, ANXA4, AP3S2, APAF1, APBB1, APC, APEX1, APH1A, APOBEC3D, APOBEC3F, APOL4, APOL6, APP, AR, ARAF, ARB2A, AREG, ARFGAP1, ARHGAP1, ARHGAP10, ARHGAP12, ARHGAP15, ARHGAP22, ARHGAP24, ARHGAP25, ARHGAP26, ARHGAP31, ARHGAP32, ARHGAP35, ARHGAP42, ARHGAP5, ARHGAP6, ARHGDIB, ARHGEF10L, ARHGEF12, ARHGEF2, ARHGEF3, ARHGEF6, ARHGEF7, ARID1A, ARID1B, ARID3A, ARID5B, ARIH2, ARRB1, ARRB2, ARRDC4, ARSG, ARVCF, ASAP1, ASCC3, ASH2L, ATF1, ATF2, ATF3, ATF4, ATG4C, ATG7, ATL1, ATP11C, ATP13A1, ATP2A2, ATP6V0A1, ATP8B4, ATR, ATRIP, ATXN1, AURKA, AURKB, AUTS2, AXIN1, AXL, B3GAT3, BACE1, BACH1, BAD, BAG1, BAG3, BAK1, BANP, BARD1, BAX, BBC3, BCAP31, BCAR3, BCAS3, BCAT1, BCL11A, BCL2, BCL2A1, BCL2L1, BCL2L11, BCL2L14, BCL3, BCL6, BCOR, BCR, BDKRB2, BECN1, BHLHE40, BID, BIK, BIN1, BIRC2, BIRC3, BIRC5, BLK, BLVRA, BMAL1, BMI1, BMP2, BMP4, BMPR1B, BMPR2, BMX, BNC2, BNIP3, BNIP3L, BORA, BRAF, BRD8, BST1, BST2, BTBD1, BTC, BTG1, BTG2, BTG3, BTN2A1, BTN2A2, BTN3A1, BTN3A2, BTRC, BUB1, BUB1B, C4BPA, C5AR1, CAB39, CABLES1, CACNA1A, CALD1, CALM1, CALM2, CALR, CAMK2B, CAMK2D, CAMK2G, CAMK4, CANX, CAPN1, CAPN2, CASP1, CASP2, CASP3, CASP4, CASP5, CASP6, CASP7, CASP8AP2, CASP9, CAST, CASZ1, CAT, CAV1, CBL, CBLB, CBS, CCAR2, CCDC12, CCDC57, CCDC6, CCDC88C, CCDC91, CCL17, CCL19, CCL2, CCL20, CCL22, CCL3, CCL4, CCL5, CCM2, CCN2, CCNA1, CCNA2, CCNB1, CCND1, CCND2, CCND3, CCNE1, CCNE2, CCNG1, CCNG2, CCNH, CCNK, CCNY, CCR1, CCR2, CCR3, CCR4, CCR5, CCR7, CCRL2, CCSER1, CD14, CD180, CD2, CD22, CD226, CD244, CD247, CD274, CD28, CD33, CD34, CD36, CD4, CD44, CD47, CD48, CD5, CD58, CD68, CD69, CD74, CD80, CD82, CD83, CD86, CD93, CDC14A, CDC14B, CDC20, CDC25A, CDC25B, CDC25C, CDC34, CDC37, CDC42, CDC42BPA, CDC42BPB, CDC42EP3, CDC42SE2, CDC50A, CDC6, CDC7, CDH1, CDH13, CDH2, CDH23, CDK1, CDK11B, CDK12, CDK14, CDK16, CDK19, CDK2, CDK4, CDK5, CDK5R1, CDK5RAP2, CDK6, CDK7, CDK9, CDKAL1, CDKN1A, CDKN1B, CDKN1C, CDKN2A, CDKN2C, CDKN3, CDYL, CEBPA, CEBPB, CEBPD, CELF1, CEMIP2, CEP128, CEP85L, CFAP46, CFL1, CFLAR, CGN, CHD2, CHD9, CHEK1, CHEK2, CHI3L1, CHKA, CHMP4C, CHN1, CHN2, CHST15, CHUK, CIC, CISH, CKM, CKS1B, CLC, CLEC16A, CLIC2, CLIP2, CLSPN, CMIP, CMKLR1, CMTM7, CMTR1, CNIH3, CNKSR1, CNOT12, CNR1, COBL, COL18A1, COL27A1, COP1, COPS5, COPS6, CPEB4, CPQ, CR2, CRADD, CREB1, CREB5, CREBBP, CREM, CRIPTO, CRK, CRKL, CRLF2, CRMP1, CSF1, CSF1R, CSF2, CSGALNACT1, CSK, CSMD1, CSN1S1, CSNK1A1, CSNK1A1L, CSNK1D, CSNK1E, CSNK2A1, CSNK2A2, CSNK2B, CSRP1, CTBP1, CTCF, CTNNA1, CTNNB1, CTNND1, CTSB, CTSD, CTSG, CTSH, CTSL, CTTN, CUBN, CUEDC1, CUL1, CUX1, CX3CL1, CXCL1, CXCL10, CXCL11, CXCL12, CXCL2, CXCL3, CXCL5, CXCL8, CXCL9, CXCR5, CYLD, CYP19A1, CYP24A1, CYP27B1, CYRIB, CYTH1, CYTH4, DAAM1, DAB2, DAB2IP, DAG1, DAP3, DAPK1, DAPK2, DAPK3, DAPP1, DAXX, DBF4, DBI, DBNL, DCDC1, DCN, DCP1B, DCUN1D3, DDB1, DDB2, DDIT4, DDR1, DDR2, DDX50, DDX60L, DENND1A, DENND1B, DENND3, DEPTOR, DERA, DGKG, DHRS3, DHX58, DIABLO, DIAPH1, DIPK2B, DIS3L2, DLC1, DLG1, DLG2, DLL1, DMAP1, DMXL2, DNAJA3, DNAJB12, DNAJC5, DNM1L, DNM2, DNMT1, DOCK1, DOCK10, DOCK4, DOCK5, DOK1, DOK4, DPM1, DPP4, DPYD, DPYSL2, DRC8, DSE, DST, DTNA, DTNB, DTNBP1, DTWD1, DTX1, DTX3L, DUOX2, DUSP1, DUSP10, DUSP11, DUSP16, DUSP19, DUSP22, DUSP26, DUSP3, DUSP4, DUSP5, DUSP6, DUSP7, DVL1, DVL2, DVL3, DYM, DYNC2H1, DYRK1A, DYRK2, E2F1, E2F2, E2F3, E2F4, E2F6, E2F7, EARS2, EBI3, ECE1, ECSIT, EDEM2, EDN1, EEF1A1, EEF2K, EFCAB5, EFHC1, EFNA5, EGF, EGLN3, EGR1, EGR2, EHD1, EHF, EHMT2, EI24, EIF2A, EIF2AK1, EIF2AK2, EIF2AK3, EIF2AK4, EIF2S1, EIF3H, EIF4B, EIF4E, EIF4EBP1, EIF4G2, ELAPOR2, ELAVL1, ELF1, ELF3, ELF4, ELF5, ELK1, ELL, ELMO1, ELP1, ELP3, EMC2, EMCN, EML2, ENAH, ENC1, ENOX2, ENPP2, ENTPD1, EP300, EP400, EPAS1, EPB41L2, EPB41L3, EPCAM, EPHA1, EPHA2, EPHA4, EPHB2, EPHB3, EPHB4, EPOR, EPS15, EPS8, EPSTI1, ERAP1, ERBB2, ERBB3, ERBIN, ERC1, ERCC1, ERCC5, ERCC6, EREG, ERG, ERGIC1, ERN1, ERRFI1, ESR1, ESR2, ESYT2, ETS1, ETS2, ETV3, ETV6, ETV7, EVL, EXOC4, EXOC6, EXT1, EZH2, EZR, F2R, F3, F5, F8, FAF1, FAM111A, FAM13A, FAM171A1, FAM78A, FANCG, FAS, FASLG, FBLN1, FBLN2, FBP1, FBXL17, FBXO11, FBXO31, FBXO5, FBXW11, FBXW7, FCER1A, FCER1G, FCER2, FCGR1A, FCGR2A, FCGRT, FCHSD2, FCRL5, FDPS, FDXR, FEN1, FER, FES, FGF1, FGF14, FGF8, FGFR1, FGFR2, FGFR4, FGGY, FGR, FHAD1, FHIT, FHL2, FILIP1L, FKBP1A, FKBP5, FKBP8, FLI1, FLNA, FLNB, FLT1, FLT3, FLT4, FMN1, FMR1, FNBP1, FNDC3B, FNIP2, FNTA, FOCAD, FOS, FOSL2, FOXC1, FOXJ3, FOXK1, FOXM1, FOXN3, FOXO1, FOXO3, FOXP1, FPR2, FRK, FRMD3, FRMD4B, FRMD5, FRMD6, FRS2, FRY, FRYL, FSCN1, FST, FTO, FURIN, FUS, FYB1, FYN, FZR1, G3BP1, GAB1, GAB2, GABBR2, GABPA, GADD45A, GADD45B, GADD45G, GALNT10, GALNT2, GAPDH, GAS6, GAS7, GATA1, GATA3, GATAD2A, GBP1, GCK, GCLC, GCNT2, GDF15, GDF9, GDNF, GEM, GFAP, GFI1B, GHR, GIT1, GLI1, GLIPR2, GLIS3, GLRX, GLS, GM2A, GMDS, GML, GNA11, GNA12, GNA13, GNA14, GNA15, GNAI1, GNAI2, GNAI3, GNAQ, GNAS, GNAZ, GNB2, GNB3, GNB5, GNG2, GNG4, GNRHR, GOLPH3, GORASP1, GPATCH2, GPC3, GPC6, GPCPD1, GPD2, GPNMB, GPR107, GPR132, GPR141, GPR146, GPX1, GRAMD1A, GRAMD1B, GRAP2, GRB10, GRB2, GRB7, GREB1, GRIK2, GRK2, GRK5, GRK6, GRM5, GRN, GSAP, GSE1, GSK3A, GSK3B, GSN, GSTK1, GSTP1, GTF2H1, GTF2I, GULP1, GZMB, H2AC17, H2AC20, H2AX, H2BC3, H3C3, HABP4, HAMP, HBEGF, HBP1, HCFC1, HCK, HDAC1, HDAC2, HDAC3, HDAC4, HDAC6, HDAC7, HDAC9, HERC1, HERC2, HGF, HHAT, HIC1, HIF1A, HIPK2, HIPK3, HIVEP1, HIVEP2, HIVEP3, HK1, HK2, HLA-A, HLA-B, HLA-DMA, HLA-DMB, HLA-DOA, HLA-DOB, HLA-DPA1, HLA-DPB1, HLA-DQA1, HLA-DQB1, HLA-DRA, HLA-DRB1, HLA-DRB4, HLA-DRB5, HLA-E, HLA-F, HLX, HM13, HMCN1, HMGA1, HMGB1, HMGB2, HMGN1, HMOX1, HNF1A, HNRNPK, HNRNPL, HNRNPM, HNRNPR, HNRNPU, HNRNPUL1, HOOK2, HOXA7, HOXA9, HOXB7, HPCAL1, HRAS, HRH1, HS1BP3, HSF1, HSP90AA1, HSP90AB1, HSP90B1, HSPA1A, HSPA1B, HSPB1, HSPD1, HTR6, HTRA2, HTT, ICAM1, ICAM4, ID1, ID2, ID3, IDO1, IDO2, IER3, IER5, IFI16, IFI27, IFI35, IFI6, IFIT1, IFIT3, IFITM1, IFITM3, IFNA2, IFNB1, IFNG, IFNLR1, IGF1, IGF1R, IGF2R, IGFBP3, IKBKE, IL12A, IL13RA1, IL15, IL15RA, IL16, IL17D, IL18, IL1B, IL1R1, IL1RAP, IL2, IL23A, IL27, IL3RA, IL4, IL4R, IL5, IL6, ILK, IMMP2L, ING1, INPP4A, INPP4B, INPP5D, INSR, INTS7, IPCEF1, IQGAP1, IQGAP2, IQSEC1, IRAK2, IRF1, IRF2, IRF5, IRS1, IRS2, ISG20, ITGA11, ITGA2, ITGA3, ITGA4, ITGA5, ITGA6, ITGA9, ITGAL, ITGAM, ITGAV, ITGAX, ITGB1, ITGB3, ITGB4, ITGB5, ITGB7, ITGB8, ITPR1, ITPR2, ITSN1, JADE2, JAG1, JAK2, JAM3, JMJD1C, JUN, JUNB, JUND, KALRN, KAT2A, KAT2B, KAT5, KAT6A, KAT6B, KAT8, KAZN, KCNJ15, KCNK1, KCNMA1, KCNN3, KCTD1, KDM1A, KDM2A, KDM2B, KDM4C, KDM5A, KDM6B, KEAP1, KHDRBS1, KHDRBS2, KHSRP, KIAA1217, KIF2A, KIR2DL1, KIR3DL1, KIT, KLF11, KLF2, KLF4, KLF5, KLF6, KLF7, KLF9, KLHL6, KLK2, KLRC1, KLRD1, KLRK1, KMT2B, KMT5A, KNG1, KPNA2, KPNB1, KRAS, KRT1, KRT8, KSR1, KTN1, KYNU, LAMA2, LAMA3, LAMB2, LAMC1, LAP3, LAPTM4B, LAPTM5, LASP1, LATS1, LATS2, LCP2, LDB2, LDLR, LEF1, LEPR, LGALS3, LHFPL2, LIF, LIMCH1, LIMD1, LIMK1, LIMK2, LIMS1, LIPA, LITAF, LMBR1, LMNA, LMO2, LMTK2, LPL, LPP, LRCH1, LRIG1, LRP1, LRP1B, LRP6, LRRFIP1, LRRK2, LSAMP, LTB, LTBP1, LTBR, LTF, LTK, LUZP2, LY96, LYL1, LYN, MACF1, MACROD2, MAD1L1, MADCAM1, MAF, MAF1, MAFG, MAGI2, MAML3, MAN1A1, MAP1LC3A, MAP2, MAP2K1, MAP2K2, MAP2K3, MAP2K4, MAP2K5, MAP2K6, MAP2K7, MAP3K1, MAP3K11, MAP3K12, MAP3K2, MAP3K20, MAP3K3, MAP3K4, MAP3K5, MAP3K7, MAP3K8, MAP4, MAP4K1, MAP4K2, MAP4K3, MAP4K4, MAP4K5, MAPK1, MAPK10, MAPK12, MAPK13, MAPK14, MAPK3, MAPK7, MAPK8, MAPK8IP1, MAPK8IP3, MAPK9, MAPKAP1, MAPKAPK2, MAPKAPK3, MAPKAPK5, MAPT, MARCHF1, MARCHF10, MARCHF3, MARCKS, MARK2, MARK3, MAST2, MAST4, MAT2A, MATK, MAVS, MAX, MBNL1, MBP, MCC, MCF2L, MCF2L2, MCL1, MCM3, MCM7, MCPH1, MCTP1, MDC1, MDK, MDM2, MDM4, MECOM, MED14, MED15, MED16, MED28, MED4, MEF2C, MEF2D, MEIS1, MELK, MEN1, MERTK, MET, METTL8, METTL9, MGAT1, MGLL, MGMT, MGRN1, MICA, MICAL2, MICALL1, MID1, MIDEAS, MINK1, MIPOL1, MITF, MKI67, MKNK1, MKNK2, MKRN1, MLH1, MLLT3, MMP13, MMP9, MNT, MOB1A, MOB1B, MOV10, MPG, MPL, MPRIP, MPZ, MPZL1, MR1, MRC1, MRE11, MRPL27, MRPS27, MRTFA, MS4A1, MS4A2, MSC, MSGN1, MSH2, MSI2, MST1, MST1R, MTA1, MTHFD1L, MTHFR, MTMR9, MTOR, MTSS1, MUC1, MVP, MX1, MYB, MYBL2, MYBPC3, MYC, MYCBP2, MYEOV, MYH9, MYLK, MYO18A, MYO1B, MYO3B, MYO9B, MYOF, MZF1, N4BP1, NAA35, NAALADL2, NABP1, NAIP, NAV2, NAV3, NBN, NCAM1, NCBP1, NCK1, NCK2, NCOA1, NCOA2, NCOA3, NCOA7, NCOR2, NDRG1, NDRG2, NDST1, NEDD4, NEDD4L, NEDD9, NEK2, NEK6, NEK7, NEK9, NEO1, NF1, NF2, NFAM1, NFASC, NFATC1, NFATC2, NFATC3, NFIA, NFIB, NFIC, NFKBIZ, NFYA, NFYB, NFYC, NGFR, NHERF1, NIBAN1, NIBAN2, NIN, NINJ1, NKIRAS1, NKX3-1, NLK, NLRC5, NLRP2, NME1, NME7, NMI, NOD1, NOL3, NOLC1, NOS1, NOS3, NOTCH1, NOTCH2, NOTCH3, NOXA1, NPM1, NQO1, NQO2, NR1D1, NR1H2, NR2C2, NR2F6, NR3C1, NR3C2, NR4A1, NR4A2, NR4A3, NRAS, NRCAM, NRG1, NRIP1, NRP1, NRP2, NRXN1, NRXN3, NSD1, NSMAF, NTM, NTRK1, NTRK2, NTRK3, NUAK1, NUAK2, NUCLEOLIN, NUMB, NUMBL, NUP153, NUP210, NXN, OAS2, OAS3, OASL, OCLN, OGG1, OGT, OLR1, OPRD1, OPRM1, OPTN, OSBPL10, OSBPL3, OSBPL8, OSBPL9, OSM, OTUB1, OXSR1, P2RY6, PA2G4, PACRG, PACSIN2, PAG1, PAK1, PAK2, PAK3, PAK4, PAK6, PALLD, PANK2, PARD3, PARD6A, PARK7, PARP1, PARP10, PARP14, PARP9, PAX5, PAX6, PAX8, PBK, PBX1, PCBP2, PCBP3, PCBP4, PCK2, PCNA, PDE4B, PDE4D, PDE7A, PDGFA, PDGFB, PDGFC, PDGFRA, PDGFRB, PDIA3, PDK1, PDK2, PDLIM5, PDPK1, PDZRN3, PEA15, PEBP1, PECAM1, PEG3, PELI1, PELI3, PER1, PER2, PERP, PFKFB3, PFN1, PGF, PGK1, PGPEP1, PGS1, PHACTR1, PHACTR2, PHACTR4, PHB1, PHF2, PHLDA3, PHLDB2, PHLPP1, PHLPP2, PIAS1, PIAS3, PIAS4, PIDD1, PIEZO1, PIGR, PIK3AP1, PIK3C2B, PIK3C3, PIK3CA, PIK3CB, PIK3CG, PIK3R2, PIK3R4, PIK3R5, PIM1, PIM2, PIM3, PIN1, PINK1, PIP4K2A, PIP5K1C, PKD2, PKIA, PKIG, PKM, PKMYT1, PKN1, PKN2, PLA2G4A, PLAC8, PLAGL1, PLAT, PLAU, PLAUR, PLB1, PLCB1, PLCB2, PLCB4, PLCE1, PLCG1, PLD1, PLD2, PLEC, PLEKHA2, PLEKHA7, PLEKHG3, PLEKHO1, PLK1, PLK2, PLK3, PLN, PLSCR1, PLSCR2, PLSCR3, PLXNA1, PLXNA2, PLXNB2, PLXNC1, PMAIP1, PML, PMP22, PNKP, PNPLA8, POLA2, POLD4, POLE, POLR1A, PON2, POU2F1, POU2F2, PPARA, PPARG, PPFIA2, PPFIBP2, PPIA, PPL, PPM1A, PPM1B, PPM1D, PPM1G, PPM1H, PPM1J, PPM1M, PPP1CA, PPP1CB, PPP1CC, PPP1R12A, PPP1R13L, PPP1R14A, PPP1R15A, PPP1R1B, PPP1R2, PPP1R9B, PPP2CA, PPP2CB, PPP2R1A, PPP2R2A, PPP2R2B, PPP2R5A, PPP2R5C, PPP2R5D, PPP3CA, PPP3CC, PPP3R1, PPP4C, PPP5C, PPP6C, PRDM1, PRDM14, PRDM16, PRDX1, PREX1, PRKAA1, PRKAB1, PRKACA, PRKAG2, PRKAR1A, PRKAR1B, PRKAR2A, PRKAR2B, PRKCA, PRKCB, PRKCE, PRKCH, PRKCI, PRKCQ, PRKCZ, PRKD1, PRKD2, PRKG1, PRKN, PRKRA, PRLR, PRMT5, PROC, PRODH, PROS1, PROX1, PRP4K, PRPF40A, PRR5, PRUNE2, PSD3, PSD4, PSEN1, PSEN2, PSMB9, PSMD1, PSTPIP2, PTAFR, PTGFR, PTGS2, PTHLH, PTK2, PTK2B, PTK6, PTK7, PTMA, PTP4A1, PTP4A2, PTPA, PTPN1, PTPN11, PTPN12, PTPN13, PTPN18, PTPN2, PTPN22, PTPN3, PTPN5, PTPN6, PTPN7, PTPRA, PTPRE, PTPRG, PTPRH, PTPRJ, PTPRM, PTTG1, PTTG1IP, PTX3, PURA, PWP2, PXDN, PXN, PYCARD, QTMAN, RAB31, RAB3GAP2, RABGGTA, RAC1, RACGAP1, RACK1, RAD1, RAD17, RAD18, RAD50, RAD51B, RAD9A, RAF1, RALBP1, RALGAPA2, RALGDS, RAN, RANGAP1, RAP1A, RAP1B, RAP1GAP2, RAP2A, RAPGEF1, RAPGEF2, RAPGEF4, RARA, RARG, RASA1, RASA3, RASAL2, RASGEF1B, RASGRF1, RASGRP3, RASSF1, RASSF2, RASSF4, RASSF5, RB1, RB1CC1, RBAK, RBBP8, RBFOX3, RBL1, RBM19, RBM47, RBMS1, RBMS3, RBP1, RBPJ, RBPMS, RBX1, RCAN1, RCC2, RCHY1, RCN1, RDX, RECQL5, RERE, RET, REV3L, RFTN1, RFX3, RGCC, RGS12, RGS16, RGS19, RHBDD2, RHBDF2, RHEB, RHEBL1, RHOA, RHOF, RHOG, RICTOR, RIGI, RIN1, RIN2, RIN3, RIPK2, RIPK3, RIPOR2, RNF11, RNF144B, RNF213, RNF216, RNF8, RNLS, ROBO1, ROCK1, ROCK2, ROR1, ROR2, RORA, RPA1, RPA2, RPGRIP1L, RPL10, RPL13, RPL39L, RPS19, RPS24, RPS27A, RPS27L, RPS3, RPS6, RPS6KA1, RPS6KA2, RPS6KA3, RPS6KA4, RPS6KA5, RPS6KB1, RPS6KB2, RPTOR, RRAS, RRAS2, RREB1, RRM1, RRM2B, RSAD2, RSF1, RTN4, RTTN, RUNX1, RUNX2, RUNX3, RUVBL1, RXRA, RXYLT1, RYK, S100A10, S100A11, S100A2, S100A4, S100A6, S100A9, S100B, SAA1, SAA2, SAMD4A, SAMSN1, SASH1, SBF2, SBNO2, SCAF11, SCAPER, SCARB1, SCHIP1, SCMH1, SCN3B, SDC2, SDC4, SDK1, SEC14L1, SELP, SELPLG, SEMA3C, SEMA4B, SEMA4D, SEMA6A, SEPTIN9, SERPINB1, SERPINB5, SERPIND1, SERPINE1, SERTAD1, SERTAD2, SESN1, SESN2, SFN, SFSWAP, SGK1, SGK3, SGMS1, SH2B1, SH2B2, SH2B3, SH2D2A, SH3BP1, SH3BP4, SH3BP5, SH3RF1, SH3TC1, SHANK2, SHB, SHC1, SHH, SIAH1, SIGLEC10, SIK1, SIK2, SIK3, SIL1, SIPA1L1, SIPA1L2, SIRPA, SIRT1, SIRT2, SIRT6, SIVA1, SKAP1, SKI, SKP2, SLA, SLC12A4, SLC12A8, SLC1A2, SLC1A3, SLC22A23, SLC25A37, SLC2A1, SLC2A4, SLC37A1, SLC44A3, SLC6A6, SLC8A1, SLC9A1, SLCO3A1, SLIT3, SLK, SLPI, SLX4IP, SMAD1, SMAD2, SMAD3, SMAD4, SMAD7, SMARCA4, SMC1A, SMC3, SMCO4, SMCR8, SMG1, SMG6, SMOC1, SMPD3, SMURF1, SMURF2, SMYD3, SNAI1, SNAP47, SNCA, SNCB, SND1, SNRK, SNRNP27, SNTA1, SNX25, SNX30, SNX8, SOCS1, SOCS2, SOCS3, SOCS4, SOCS5, SOCS6, SOCS7, SOD2, SORBS1, SORBS2, SORBS3, SOS1, SOX6, SP1, SP140L, SP2, SP3, SPAG9, SPATS2L, SPECC1L, SPI1, SPIB, SPIDR, SPIRE1, SPOCK1, SPP1, SPRY1, SPTBN1, SQOR, SQSTM1, SRC, SRF, SRGN, SRPK1, SSBP2, SSBP3, SSH1, SSTR2, ST3GAL1, ST3GAL2, ST6GAL1, ST7, STAG1, STAM, STAM2, STARD13, STAT4, STAT5A, STAT6, STEAP3, STK10, STK11, STK17A, STK24, STK3, STK38, STK39, STK40, STOML2, STRADB, STX1A, STXBP1, STXBP5, STXBP6, SUB1, SUGCT, SUGT1, SULF2, SUMO1, SUSD1, SVIL, SYK, SYNE1, SYNE2, SYT1, TAB1, TAB2, TAB3, TACC1, TAF1, TAF1B, TAFA2, TAGLN, TAL1, TANC1, TAOK1, TAOK2, TAOK3, TAX1BP1, TBC1D1, TBC1D14, TBC1D2B, TBC1D31, TBC1D4, TBC1D5, TBCA, TBL1XR1, TBP, TBX21, TBXAS1, TCEAL1, TCF12, TCF4, TCF7, TCF7L2, TDP1, TEAD2, TEAD3, TEC, TEK, TENM4, TENT4A, TERF1, TERF2, TESK1, TFDP1, TFEB, TFF3, TG, TGFA, TGFB1I1, TGFB2, TGFBI, TGFBR3, TGIF1, TGM2, THADA, THAP12, THBS1, THSD7A, TIAM1, TIAM2, TICAM2, TIE1, TIMP1, TIMP3, TIPE1, TJP2, TKT, TLE1, TLE4, TLK1, TLN1, TLR1, TLR10, TLR2, TLR4, TLR5, TLR6, TLR7, TLR8, TLR9, TMEM204, TMTC2, TMX3, TNC, TNF, TNFAIP8, TNFRSF10A, TNFRSF10B, TNFRSF10C, TNFRSF10D, TNFRSF11B, TNFRSF1B, TNFRSF21, TNFRSF25, TNFRSF8, TNFSF10, TNFSF13B, TNFSF4, TNFSF8, TNIK, TNIP1, TNIP2, TNIP3, TNK2, TNRC6B, TNS1, TNS3, TOLLIP, TOP1, TOPBP1, TOX2, TP53AIP1, TP53BP1, TP53BP2, TP53I3, TP53INP1, TP53RK, TP63, TP73, TPCN1, TPD52, TPD52L1, TPRG1, TRADD, TRAF1, TRAF2, TRAF4, TRAF5, TRAF6, TRAPPC9, TRH, TRIAP1, TRIB3, TRIM21, TRIM24, TRIM25, TRIM28, TRIM55, TRIM56, TRIM69, TRIO, TRIP6, TRPC1, TRPM6, TRPS1, TRPV1, TRPV4, TSC1, TSC2, TSC22D3, TSHR, TSNARE1, TSPAN14, TSPAN3, TSPAN9, TTC1, TTC7B, TTK, TUB, TUBA1C, TUBB, TUBGCP5, TUSC3, TXK, TXN, TXNIP, TXNRD1, TYMS, TYRO3, TYROBP, UBA52, UBB, UBC, UBE2F, UBE2H, UBE2I, UBE2L3, UBE2N, UBR1, UBR3, UHRF1, UIMC1, ULK1, ULK2, UPP1, UQCC1, USF1, USF2, USP1, USP10, USP34, USP4, USP6, USP7, USP9X, UST, UTP14A, UTRN, UVRAG, VAC14, VASP, VAV1, VAV2, VAV3, VCAM1, VCAN, VCL, VCP, VDR, VEGFA, VEGFB, VEPH1, VGLL4, VHL, VIM, VMP1, VOPP1, VPS13A, VPS13D, VPS33B, VPS53, VPS8, VRK1, VRK2, VTN, VWA5A, VWF, WARS1, WASF1, WASF2, WASL, WDFY3, WEE1, WNK1, WNT1, WRN, WWC1, WWTR1, XAF1, XPA, XPC, XPO1, XRCC5, XRCC6, XXYLT1, XYLT1, YBX3, YES1, YWHAB, YWHAE, YWHAG, YWHAH, YWHAQ, YWHAZ, YY1, ZBTB16, ZBTB20, ZBTB7B, ZBTB7C, ZC3HAV1, ZCCHC2, ZDHHC14, ZEB2, ZFP1, ZFP30, ZFP36, ZFP36L1, ZFYVE9, ZMAT3, ZMIZ1, ZMYND8, ZNF107, ZNF112, ZNF114, ZNF12, ZNF124, ZNF140, ZNF148, ZNF155, ZNF157, ZNF169, ZNF175, ZNF181, ZNF184, ZNF19, ZNF200, ZNF205, ZNF222, ZNF226, ZNF227, ZNF23, ZNF230, ZNF235, ZNF25, ZNF251, ZNF254, ZNF263, ZNF267, ZNF268, ZNF273, ZNF282, ZNF302, ZNF331, ZNF333, ZNF337, ZNF33B, ZNF343, ZNF354A, ZNF365, ZNF367, ZNF385D, ZNF398, ZNF407, ZNF41, ZNF417, ZNF418, ZNF419, ZNF425, ZNF460, ZNF490, ZNF496, ZNF510, ZNF519, ZNF529, ZNF546, ZNF550, ZNF567, ZNF585A, ZNF589, ZNF596, ZNF599, ZNF608, ZNF613, ZNF619, ZNF630, ZNF655, ZNF669, ZNF670, ZNF680, ZNF689, ZNF713, ZNF721, ZNF746, ZNF764, ZNF777, ZNF778, ZNF782, ZNF786, ZNF79, ZNF8, ZNF81, ZNF84, ZNF860, ZNF878, ZNF879, ZNRF1, ZPLD1, ZSWIM6
